Gene lists read by software from the paper's tables and supplementary files (Rummagene). Names were converted to human gene symbols, whatever the organism studied; row order is not kept.

Genes (1352): BROX, MYO1E, GFPT2, FLNB, CD81, CKAP4, PPME1, CPT1A, UBE2K, OSTC, MDH2, PSMA4, ANXA6, RTRAF, MGMT, TMPO, UFM1, RPS28, VEPH1, SMC1B, DBI, DDB1, IPO5, DOCK1, WDR1, LAMTOR5, CLTC, PKM, CYC1, PDLIM5, SMU1, UBE2L3, PLIN3, RAVER1, SFPQ, HECTD4, KPNA2, FHL2, CLIC1, HIBADH, TPI1, ARL1, LIMS1, GTPBP4, NMT1, GFM1, RSL1D1, PDE4D, LRRC47, NPM1, PRDX2, GNB2, MTCH2, THRAP3, HSPE1, GOT2, TUBA4A, ELAVL1, HARS1, MRPS27, SUCLG2, JOSD1, CALD1, MYBBP1A, AK3, DBN1, RAP1B, SEC31A, HEBP1, PSMC1, COPB1, SNX1, CCT7, SRSF3, GCSH, PDIA6, GSTP1, DDX6, KYNU, GABARAPL2, SNRPD3, ARPC5L, MYBPC3, RPS15, PSMC3, UTP4, PTMS, DEK, NUDT21, LPCAT1, CS, STIP1, NDUFA9, ARHGDIA, FUBP1, VTA1, MAOA, SF1, ABCA13, LUC7L3, TPP1, RPL23A, TUBB, RPL10A, BUB3, PARK7, LAP3, CCAR2, GIGYF2, IDH1, DNAJC7, HSP90AA1, AHNAK, SNRPF, FDFT1, ZNF638, ECHS1, STOML2, CDC42, CHORDC1, HSP90AB1, PLAA, STMN2, SEC61A1, SARNP, COX5A, LDHB, ATP6V1A, CTCF, RANBP1, CLIC4, SNRPD1, HNRNPU, H1-10, CAPNS1, ACOT13, LONP1, APEH, KRT18, PPP1R7, RPL4, MIF, ACTBL2, UGDH, EXPH5, RDX, TRDN, LTA4H, DNAJC9, DRG1, HNRNPA2B1, GGCT, SORD, TUBA1C, RANGAP1, RPS7, TOMM7, EDF1, RPS3A, CSTB, M6PR, MTREX, MANF, CFAP161, NUP160, ATP5PO, PTPA, MT-CO2, EMG1, SH3BGRL3, TES, FEN1, STXBP1, TOMM6, PSMG1, PGK1, GFPT1, B2M, RAB7A, SLC25A5, TMCO1, BASP1, CLPTM1L, CAPZA2, COPE, SRSF7, IMPDH2, GPS1, PUF60, TALDO1, SNRNP70, HSP90B1, CDC37, LMAN2, VASN, KHDRBS1, MYO1C, VIM, TPP2, DCTPP1, CYB5R3, SRRM1, SMC4, COPG1, IARS2, RAB21, SF3B1, KPNB1, GOLIM4, RBM14, DAD1, VDAC2, PSMB7, CMPK1, VAMP7, ABRACL, NUDT5, EIF2S1, ANP32A, HSPA4, ACLY, ATP5PF, FKBP4, ERP29, CSRP1, STT3B, RBM28, RPS6, SPCS3, UQCRC1, CERS2, NAP1L4, PAFAH1B2, ATAD3A, SLC25A3, MSH6, PSMC2, ME1, PDCD4, LASP1, PRDX6, SMOC1, ANPEP, SRM, NOP58, JPT1, XRCC6, RTN4, PARVA, PSIP1, PDE8A, RPLP2, STON2, ISG15, VAPB, RUVBL2, NAP1L1, EIF4B, CTNNA2, AGPS, HINT1, CHLSN, LARS1, DFFA, NPM3, DNAJC13, PSAT1, EIF3F, H1-5, SAR1A, SRPRA, NXN, MRPL12, PLEC, DTYMK, ARL3, RTCB, ADSS2, SREK1, MCM7, NOP56, NUMA1, NPEPPS, CCAR1, API5, GCLM, RPS13, TSNAXIP1, ASPM, CCT4, STMN1, PSME3, SUMF2, EPPK1, RO60, BLMH, EEF1B2, P4HB, PLOD2, PSMD1, EIF3E, ANXA3, TMEM167A, CAPG, XPOT, LYPLA1, DYNC2H1, STAT5B, MCTS1, PFDN5, LAMP1, GRWD1, PSMD6, RPL35A, SLC25A10, SQSTM1, PGAM1, PRKDC, AK1, CBX5, ATP5F1A, CAVIN1, CUTA, CMBL, PSMA7, NUDC, PGLS, OXCT1, ALDH1A2, SNRNP200, PSMB3, DHCR7, MIX23, TXN, PAPSS1, PABPC4, RPL7A, HSPD1, SCAMP3, ADK, PRPF19, OTULIN, BRIX1, HMGA1, PRKCSH, BCCIP, EIF2A, NDUFS8, GRHPR, SHMT2, RRS1, KATNAL2, PCNP, RNH1, CFL1, SLC1A5, PPT1, ACAA1, RPL28, HSPA5, H3-7, NIFK, SBDS, NHERF1, ELOVL5, CBX3, AKR1C3, RPS9, DESI1, SRP68, ARL6IP5, UQCRB, SF3B6, CPS1, NQO1, EIF3H, HDLBP, SKP1, FARSB, SERBP1, IGF2R, EIF4A3, MGST3, CFAP20DC, COPB2, RPL19, EIF2S2, ALYREF, MESD, PGD, ELOVL1, NOP2, RAD23A, PHF5A, PDCD6IP, TUBB8, NAT10, USP7, C2orf80, PFDN1, MYL6, PMVK, NUP188, CLTA, ARF4, ATP5MG, PSMD9, DYNC1I2, KPNA4, CPSF7, EFTUD2, MTAP, RPL5, NDUFA5, ITGA6, SUCLG1, S100A13, RPS5, RPE, RPL29, C1QBP, UBE2M, TECR, SPART, VARS1, VCL, DPM1, CCT2, CBR3, YWHAQ, SEC61B, MYH14, PNN, MAPK15, NAA50, PYGL, CLNS1A, ACTR3, S100A16, ZC3HAV1, YWHAB, DAZAP1, MRTO4, EIF3A, FANCI, PARP1, EHD2, FAF2, SF3A1, SAFB, PSMD7, UBR4, SOD2, DDX5, SRRM2, TOP2A, COASY, ALDOA, TRAP1, DLD, CACYBP, PMPCB, SNRPB2, HNRNPUL1, ABCE1, TRIM25, VPS26A, LGALS3, POLE3, SSR4, GLRX3, TMED2, ACO2, RPL14, NUP93, RPS21, TOMM70, ZC3H15, PGM1, NSUN2, GSTO1, ATP5F1D, HK1, GNS, RPS27, GNL3, ACAA2, SPTBN1, ERGIC1, TUBB4A, VASP, GDI2, LRRFIP1, NDUFV2, EMD, RAN, RPL31, PCBP1, TIMM50, BLVRB, TPR, CPNE1, FAU, PDCD5, EMC1, TOMM34, RPL27A, SNRPD2, CUL2, COX4I1, HAT1, RPL24, ACTL6A, SLC25A11, PNPT1, ARPC2, H3C1, SLC7A5, FAM3C, ILF2, ETF1, CALB1, BAG3, GRPEL1, ATP5PD, SRRT, DPY30, LRRC59, KPNA6, DNAJB1, PLOD3, EPHA2, SUPT16H, CRIP2, SERPINB6, EIF6, COPS3, EHD1, RPS15A, SAE1, TAF15, BID, SRI, CHMP4B, SND1, CBR1, RPL18, TMEM33, SOD1, GLO1, ATP5F1C, RPL11, PEBP1, PSMD11, ATP1A1, RPL36, TWF1, NUCB1, NARS1, HNRNPF, TUBA1B, SKIC8, EEF1D, PABPN1, APEX1, YWHAZ, PIR, FBF1, EIF4H, ITPA, RAE1, HADH, CNDP2, SF3A3, PGP, IDH3B, EIF3I, ADSL, RPL9, NDUFB10, HSD17B4, UBQLN1, DDX46, RNPEP, SULF1, HNRNPH1, TXNRD1, CDO1, GSTK1, ITGAV, GOLPH3, SAMHD1, MGST1, ESD, PPIA, EEF1G, GSTM3, QSOX2, C3, TCP1, CSE1L, VPS35, PDXK, PLOD1, GNPDA1, MCM4, HSDL2, FDPS, RPS25, ESYT1, RPL18A, ARPC1B, DKC1, PTMA, NXF1, CAST, CDKN2A, RBBP7, RBM8A, MATR3, PDHB, RPS14, PTBP1, GNG12, ACTG1, FLOT1, NCAPD2, RPL13, SERINC1, CNBP, PDAP1, HNRNPH3, HNRNPL, PPP1CB, TBCA, FOLR1, SDHA, AK2, EIF2AK2, STRAP, S100A2, SSRP1, PDCD6, HSPA4L, TOP1, PSMA1, MYG1, ALPL, NACA, RCC1, MYOF, PLXNB2, RPN2, IPO4, ATP2A2, UAP1, KIF5B, YAP1, ALDH1B1, RPS16, SMC3, RPL30, MYO1B, TUBB4B, GLG1, PCID2, RPL8, COX6B1, WARS1, BZW2, FKBP3, CTTN, RAB5C, PTGES3, PSMC6, ACAT1, ARPC3, WDR5, TMSB4X, TKT, PPM1B, RPS4X, HIBCH, H3C15, RPS2, TRA2B, CLU, RPL32, PCNA, PSMC5, NANS, PSME1, DDX39B, EXOSC3, MYO5A, TXNL1, CAND1, PPP2R2A, RBX1, TPM3, TMEM258, MTDH, HNRNPAB, ANP32B, OCIAD2, FH, NASP, SFN, BZW1, FTO, LMNB1, AASDHPPT, TMEM59, NONO, POLR2H, RRM1, RIMOC1, SPR, UGGT1, CDA, VCP, PPIB, LYPLA2, YWHAH, SYNCRIP, HYOU1, CCT3, CALU, SFXN1, TPBG, TPD52, WDR82, RPS17, XRCC5, TUFM, NCBP1, RPL22, MYH9, FARSA, EEF2, EIF4A1, RCN1, TPM4, PLS3, CLINT1, ARF5, TARS1, CXCR4, RTN3, RPP30, SF3B3, PABPC1, DNAJA2, PPA2, PFKM, AIP, PFN2, ALDH18A1, RPS3, SNX6, UROD, PPIH, CD55, RCC2, RFC4, EZR, PSMD13, TXNDC5, EIF5, SET, STOM, VPS29, TSPO, CCN1, MTHFD1, UBXN1, USP5, EIF3L, LSM5, TGFBI, CUL3, TLN1, CALML4, PFDN2, G6PD, FSCN1, RBM15, RPS29, SGTA, UPF1, EBNA1BP2, PBK, USP14, SNRPE, CSDE1, KTN1, ATXN10, ARPC5, AKR1D1, CD44, FKBP10, EWSR1, DNM1L, SCYL1, RALY, CYP51A1, GTF2I, FADD, CHCHD3, RRP9, ANP32E, HSPB1, PTGR1, BST2, CCDC124, PLA2G4A, TFRC, THNSL2, PLP2, PMPCA, PSMA5, UQCRC2, PRMT5, EXOSC4, SSB, ETFB, VAPA, RPA3, RARS1, ACIN1, PAIP1, NUP205, CRACD, HM13, ACTR2, COLGALT1, RPL6, GPD2, ANXA1, IPO9, GBE1, LUC7L2, HDGF, U2AF2, IPO7, RAB18, ACOT7, TRIP13, PRDX5, DLST, AKR1C2, POFUT1, FABP5, RSU1, SH3BGRL, DNAJA1, DARS1, LBR, CYFIP1, TTN, CYRIB, CCT5, MARCKS, DDX1, PEA15, CYB5B, OLA1, HSD17B10, FSTL5, DDX39A, TM9SF3, MDH1, GMPS, TNPO1, ANXA5, RPL27, DNAJC8, G3BP2, TIMM44, ALDOC, CROCC, SRSF1, HNRNPK, ALPK3, MARCKSL1, NSDHL, S100A10, MAT2B, ERO1A, PSMC4, AIMP2, NIBAN2, BAG2, ERH, CPSF6, NCKAP1, NPC2, RPL23, EGFR, KARS1, PPM1G, S100A6, GMFB, SNRPC, PEF1, SRP9, SNRPA1, APOB, RPSA, RECQL, EIF4A2, RPL7, NUCLEOLIN, SLC3A2, RPS19, HSPH1, NAMPT, RPL15, SNX3, ILF3, LGALS1, VBP1, MDN1, SPCS2, CD59, PSMB1, NCSTN, JUP, MSN, RAB14, LDHA, PODXL, TUBA1A, COXFA4, UBE2V2, UBA2, RITA1, RAB31, MRRF, BCAT1, ADRM1, PPP2R1A, PRPF8, BSG, PDHA1, EIF3M, ETFA, CFL2, LGALS3BP, CANX, AHSA1, TBL3, FUBP3, NIF3L1, PGRMC2, SURF4, CNPY2, MTUS2, UQCRH, EIF3G, MCM6, PSMB2, ABCD3, GDA, UFD1, PFN1, TIMM13, ACTN4, LARP4, COTL1, AFDN, WDR77, DHCR24, NUDCD2, FLNA, LAMP2, MTPN, UBA1, SUB1, PCBP2, RPL38, AIMP1, PSMB5, PSMD14, PAFAH1B1, TRMT112, ELOC, GANAB, VDAC3, P4HA1, AKR1B1, PCMT1, PFDN6, TOR1AIP1, PTGES2, S100A11, TMOD3, IARS1, DUT, HINT2, P3H1, PYCR2, UBAP2, AP1G1, UCHL3, NGDN, NDFIP2, ERP44, ENO1, SDCBP, ATP6V1G1, ASPH, RPS12, XPO1, NAF1, H1-2, CCT6A, TOMM40, IMMT, BCAP31, AHCY, ECHDC1, HLA-B, HNRNPR, IDH3A, RCN2, ACO1, ATP1B1, FERMT2, SUGT1, HADHB, PSMD5, PSMF1, DSG2, G3BP1, PRMT1, SEC13, SNRPA, GCN1, MAPRE1, SFXN3, ATP5PB, ANXA11, ATIC, CRK, AP2M1, APRT, SCP2, RBBP4, CAPN2, PFAS, VAT1, AKR1A1, PNP, RPS11, MAP4, PAIP2, PSMA6, RNPS1, PDIA4, FUS, LDHAL6B, PSMB6, ABCF1, LIMCH1, ACADM, MT-ATP6, TTLL12, TRIM16, PA2G4, RAB2A, BOP1, HUWE1, CKB, AIFM1, ALDH3A2, LSM8, GSR, GART, TYMS, KLC1, RPL10, ZYX, TMX1, EIF4G2, NNT, PC, CAD, MAT2A, ACAT2, UBAP2L, MCM2, DSTN, DHX9, CAP1, MACROH2A1, RAB1A, DYNC1LI1, SERPINB5, PHB1, ZFR, TUBB6, XPNPEP1, H4C1, SPTAN1, PSPH, ACP1, RPL12, HNRNPDL, SLC16A3, RPS20, PHGDH, LDLR, GSS, IDH3G, NRDC, ARHGAP17, HLA-A, NKAPD1, SLC2A1, CRIP1, SUMO1, LRPPRC, SMARCE1, RAB10, TOM1, EIF1, CTNNA1, CUL4B, PHPT1, RPL35, SLC39A14, SMC2, EIF4G1, SQOR, HMGB2, NCOA4, EIF3B, GPC1, TMEM9, ATL3, SSBP1, AARS1, GAPDH, DNM2, HADHA, CNN2, PHB2, BANF1, HMGB1, RPA1, HNRNPM, PSMD12, COPS4, SLTM, TMED10, HNRNPH2, RUVBL1, ELOB, PLEKHO2, RPS23, DCTN2, ATP5ME, NUP37, NOLC1, PSMD2, HSPA9, PSMB4, APP, KCTD12, RAP2C, DHX15, TIAL1, ADH5, NME1, PPP5C, SEC24C, TGM2, HNRNPD, COPZ1, NUP210, GNB1, ACADVL, ENAH, NUTF2, DDOST, RAD23B, PRDX4, RFC2, MYDGF, DDX21, SERTAD2, CCDC47, CAPRIN1, IK, LMNB2, VKORC1, PSMA2, PSMD3, RPL37A, HNRNPA0, RBM39, TMSB10, CHTOP, PSME2, LAMTOR1, TXNDC17, DRAP1, RPL21, ACTB, CCT8, MRPL4, ALDH7A1, CTPS1, MCM3, FASN, ASNS, PDIA3, DNAJC19, GLOD4, OCIAD1, GPI, RPS24, NDRG1, ENO3, LMNA, EHD4, SEC11A, NUP155, CAT, PSPC1, TPT1, DAB2, PPID, CAPZB, TSN, YARS1, SEC24A, RPS8, PAICS, COPS2, VDAC1, NUDT2, STAT1, PPA1, MT1E, CD9, KHSRP, MTA2, ILK, EIF3D, FTH1, CALR, AP2B1, CHMP1A, STRBP, FLII, ACTN1, PYM1, DBNL, DDX42, ECH1, LANCL1, SMC1A, AKR1C1, COMMD9, YBX1, ZRANB2, SF3B2, RPLP1, ECE1, PRDX1, DHX30, SEC22B, UCK1, TPD52L2, ANXA4, CORO1C, GALNT2, ARCN1, EIF5B, PFKP, CYP24A1, S100A4, RPL3, TMEM201, IQGAP1, IGF2BP3, CAPN1, HSBP1, CAPZA1, ANXA7, HTRA1, NTMT1, ITGB1, PRKAR2A, DPYSL2, FBL, RACK1, RPL34, TRIM28, DHFR, RBM3, NAPA, SRP14, SLC25A1, HNRNPA3, ENO2, OGDH, MAPK1IP1L, PSMD4, YWHAG, GNAI3, SERPINH1, PRDX3, DDX17, XPO5, NDUFS1, COPA, HPRT1, RDH11, BTF3, UBQLN2, RPN1, PSMA3, TOMM22, EIF3J, OXSR1, OAT, HSPA8, B4GALT5, GRSF1, CYCS, DYNC1H1, DDX23, CTSD, LMAN1, EPRS1, YWHAE, EEF1A2, NCAPG, DR1, TAGLN2, ATP6V1B2, PSAP, OTUB1, RPS18, SMS, MCM5, ATP5F1B, STK24, GOT1
Column: ijbsv17p3875s4.xlsx-Sheet_1-Gene_names
Caption: Supplementary table 3  Click here for additional data file

Genes (1467): HLA-B, ITPA, HARS1, VAPA, MSH6, SCAMP3, AKR1C1, TUBB4B, GBE1, PCNA, CTNNA2, EIF3F, EDF1, PRKACA, RCN1, GALNT2, RPS28, PLOD2, PTPA, NANS, MSN, ECE1, RAVER1, VDAC1, CCT3, STXBP1, GFPT1, IDH3B, COMMD9, NXN, SLC16A3, ELOB, DCTPP1, PSPC1, PSMD1, ARPC3, RPS23, PHB1, TOMM40, EIF6, APEX1, CFAP20DC, COPG1, MTA2, CCAR2, OSTC, HNRNPM, SRP14, HSPA5, MCM4, PSIP1, ADSL, COX5A, STOM, GLG1, NUP155, RFC4, RPS25, NDUFB10, LAMTOR5, EIF2AK2, CHD4, PYCR2, TECR, TOMM70, CTPS1, PLXNB2, BLMH, JUP, DAD1, COXFA4, PEDS1-UBE2V1, CDK1, SGTA, EIF3C, FSCN1, MAPK1IP1L, APP, EMD, NUP188, MCM2, BOP1, DAZAP1, HAT1, KIF5B, SBDS, PHB2, PDCD6IP, DDB1, FLII, NDUFS8, EIF3H, GPS1, PAPSS1, SSBP1, TBL3, LGALS3, EXPH5, CYCS, IDH1, RITA1, FLOT1, DPYSL2, RPS12, M6PR, TAF15, MCM3, MT-ATP6, MRTO4, FUBP1, CRK, PFAS, EGFR, NAP1L1, PRDX5, SEC61A1, EIF4A1, PSMC3, COPS2, PGRMC2, RPN2, TRIM28, UBAP2L, GLOD4, PSME3, SMC4, PSMB5, MDH1, PNP, RPS11, TPD52, ACTB, TMED9, PPP2R1A, BID, CHLSN, DPM1, EBNA1BP2, NUP37, TMEM9, PCBP1, RPS13, RPS19, LIMS4, TIMM50, LAMP1, HPRT1, HSPB1, DBNL, PCID2, PRDX1, SRRT, PDHA1, ANP32B, YBX1, NUP210, ESD, PTBP1, KPNA2, CYB5R3, DDX42, RALY, ANP32A, CPS1, TAGLN2, PARK7, COPE, LUC7L3, CSE1L, HNRNPDL, ST13, TOP2A, PHPT1, WDR5, CRACD, OTUB1, HM13, SMU1, DPY30, NUP205, MYL6, SNRPD1, EIF4B, LGALS1, GRPEL1, UTP4, EIF1, RNPS1, DYNC1I2, FASN, PSMA3, ACIN1, GTF2I, SEC24A, PFDN1, SLC2A1, HNRNPK, PNN, DRAP1, CBX3, DHX15, RAB6B, MDH2, JPT1, ACOT13, USP14, PDIA4, MAP2K1, TMEM59, CAND1, DHFR, NPEPPS, ERP29, HMGN2, CAPG, IGF2BP3, RPS8, NME1, ACTR3, S100A11, EXOSC3, NUDT2, RPL5, PSMD7, PYM1, MANF, RPL28, COX6B1, TGFBI, ANP32E, GNAI3, SMOC1, ENO3, TPP1, NGDN, OCIAD1, ATP6V1B2, PCMT1, ALDOC, CFL1, ATP5F1D, YWHAQ, DNAJA2, MTAP, HSP90B1, RPL26, CYP24A1, DAB2, MCM7, EWSR1, BZW1, CAPN2, RPL7, NCAPD2, IMMT, CKB, DARS1, VARS1, RPL29, EIF4A2, USP5, UBE2M, ASPH, DYNLRB1, LYPLA2, OCIAD2, CAPZA1, RAB14, PSMA1, EIF4A3, AP2B1, S100A2, ALPK3, NIFK, FDFT1, PRPF8, PODXL, ERGIC1, ECI1, KYNU, MATR3, TES, RPS18, ARL8B, SMARCE1, MAPK15, TTN, CALM1, LDHA, H1-10, RTCB, ZNF638, EPRS1, DDT, HSPA1B, RAB8A, YWHAB, RAB1B, TMSB4X, SRSF10, GCN1, SF3B2, CHTOP, ANXA2, S100A10, GNL3, TUBA1C, LAMTOR1, EFTUD2, RPL15, ARF4, EIF4G1, MGST3, RTN4, HNRNPA3, AHSA1, ANXA6, CAPN1, DHX9, SUGT1, ATP5PF, C1QBP, CSTB, RPL8, ACTBL2, SF1, S100A4, TUBG1, AK6, NASP, RFC2, DCTN2, GMPS, TPM3, EIF3A, SHMT2, HNRNPD, SLC25A6, GABARAPL2, RAD23B, HMGB2, PSMB1, PPP1R7, CUL2, RAB1A, CALU, RPL38, GSTM1, CYP51A1, TGM2, MTCH2, RPS2, LRRC47, ECHDC1, TM9SF3, PPP5C, PSMA6, SFXN1, PARVA, NUMA1, CCT8, RPS24, TMOD3, FDPS, MAIP1, PA2G4, SF3B1, SLC3A2, ACSL3, COPA, DBN1, H2BC13, HSD17B10, STRAP, CYC1, HNRNPA1, AFDN, SNRPA, GLRX3, C2orf80, LIMCH1, IPO5, WARS1, BUB3, VPS35, PGLS, PEBP1, SUPT16H, CAPZB, PDE8A, ATP5MF-PTCD1, AKR1D1, TALDO1, VPS26A, ADGRE5, PSMB2, DDX23, DYNC1H1, PHGDH, FUBP3, PGAM1, SLTM, PPIB, STAT5B, PTGES3, UCK1, PGP, LYPLA1, ARF5, DEK, CCDC47, SEC24C, ACAA2, TPP2, SEC13, PSMD9, DSG2, UGGT1, CUL4B, GFM1, VAMP7, RARS1, SNX1, CDK11A, PSAP, VCP, RPL18, RPL7A, H1-4, TOR1AIP1, RBM15, GRHPR, ANXA7, NAA50, IPO4, UBA2, RPA1, KHSRP, VTA1, CPNE1, BASP1, MCTS1, ALDH1A2, AK1, GART, SNRPE, EPHA2, NAMPT, SURF4, MYOF, PPIA, EEF1A2, RPLP1, IPO7, ATP6V1A, ZFR, GNG12, RPL18A, VEPH1, ANXA4, PLOD3, LMAN2, RBM39, FSTL5, TRMT112, LMNB1, HECTD4, RPL13A, EMG1, YAP1, TNPO1, EIF2S3, HSBP1, H2AX, PTGES2, POLR2H, DFFA, EIF3I, ATXN10, PDLIM5, CNBP, SLC25A5, PRDX3, LONP1, PSMA7, UFD1, SEPTIN7, SAE1, CFAP161, ARL6IP5, LUC7L2, NHERF1, TMED2, SUCLG1, SERPINB6, RPS7, NMT1, DDX39A, CD81, HUWE1, JPT2, XPOT, DBI, HMGA1, MRPS27, NUCLEOLIN, RPL27, OLA1, RBMX, ILF2, SNRPB2, ATP5PO, RPS9, RIMOC1, RALA, SET, PALLD, PSMB6, GCSH, DSTN, SLC1A5, PBK, RSU1, LBR, H2AC20, ECHS1, SMC2, CDA, EIF3J, RPS3A, CAPZA2, MARCKSL1, ALDH1B1, RPL30, DCTN1, DDX46, SUB1, PSMD12, YWHAE, XPNPEP1, LAMP2, CYB5B, TUBB, TIMM44, ATIC, TKT, FAF2, NME1-NME2, RPL24, ACTG1, CANX, GSTO1, FARSA, ETF1, XPO1, LOC102724594, TUBB4A, AK3, RPS29, NUDT5, CPT1A, TTLL12, MTHFD1, HNRNPH3, ZC3H15, SLC25A10, ERLIN1, SRRM2, SPR, MYO1E, ASNS, CDC42, YWHAH, PRDX6, EEF1E1, NOP58, CALR, HNRNPU, ALDH7A1, KLC1, FAM3C, RPL3, SAR1A, SMC1A, ELOC, ENO2, SARNP, CORO1C, RAB10, ANXA3, NACA, OAT, RRS1, LMNB2, APRT, PPA1, PFDN6, PPM1G, CACYBP, TCEA1, SNX3, CLNS1A, ENO1, MIF, HIBADH, SQOR, PSMC4, MTPN, HNRNPL, AKR1B1, NCSTN, NDFIP2, RPP30, DNAJC13, NOP2, NCAPG, FAU, SUMO2, NAF1, CLIC1, RPSA, PFN1, RAB7A, ADH5, SYNCRIP, LMAN1, MYG1, IARS1, ATP1A1, HADHA, TUBA4A, EEF2, RAB5C, STOML2, UBXN1, KHDRBS1, PPIH, LARP4, MDN1, TUFM, RPL34, CCT7, DYNC2H1, NCBP1, PAFAH1B1, VASN, NAT10, TUBA1A, TMEM201, RPL11, NOP56, CAVIN1, EEF1G, UQCRH, SEC61B, DDOST, GGCT, RUVBL2, CHORDC1, CAP1, RAC1, EIF4H, PDCD5, PRPF19, EIF4G2, MGMT, S100A6, PSMB7, TUBB8, HSPH1, HIBCH, HADHB, CLPTM1L, SULF1, AASDHPPT, PFKP, SAFB, ACAT2, PYGL, RPL21, MYH14, SNRPC, ANXA11, NAP1L4, ACTA1, CKAP4, PMPCA, ALYREF, TMED10, SF3A1, PLAA, TMED7-TICAM2, TOMM7, LGALS3BP, NDRG1, HSD17B4, HNRNPAB, CPNE8, PCNP, SMN1, TWF1, HDAC1, PSMC5, PEF1, CLIC4, BTF3, MGST1, PRKCSH, PDHB, ENSA, FKBP3, RPL10A, SCYL1, PGK1, NDUFA5, MAP1LC3B, CSRP1, RAP2C, CLTC, SFPQ, H3-3B, SERPINH1, TXNL1, KRT18, GLUD1, RPL36A, QSOX2, RAN, NUP160, IMPDH2, UQCRB, HYOU1, ACAA1, ACTR2, CTTN, HSDL2, RSL1D1, SPTBN1, DYNC1LI1, PDAP1, CMPK1, SRSF3, PTMS, MYO1C, GFPT2, PFN2, PTGR1, DDX5, EIF2A, CLU, IPO9, FEN1, LSM5, TMCO1, PSMD11, SRI, SMS, FKBP1A, LTA4H, EEF1B2, PAIP2, GOLGA6L22, PLIN3, CTCF, PLOD1, PAIP1, CCDC124, IRAG2, TUBB6, PGD, PSMD5, FARSB, KTN1, GSTP1, ELOVL5, SPCS3, HADH, DHX30, B4GALT5, IK, USP7, NSDHL, HLA-A, PRKDC, MESD, RPL19, SOD2, MAPRE1, RO60, CCT4, RPL36, GDA, MAOA, PSMD4, RDH11, GNB1, C11orf58, EIF3M, TOMM22, TSN, VBP1, NXF1, UBE2K, PLA2G4A, DNAJA1, PSMC1, LDHB, P4HA1, RPL17, NIF3L1, VDAC2, NUCB1, HSPD1, TYMS, CFL2, ACP1, LAP3, THNSL2, UBE2N, ARCN1, EEF1A1, MTUS2, ACAT1, EIF3B, HNRNPR, ACADM, ARPC5L, TBCA, ERH, GRWD1, RBM8A, DLST, RNPEP, TRIP13, DLD, FHL2, MOB1A, ISG15, RPL22, TXNDC5, TXN, XRCC5, CAST, GOT2, HSPE1, VAMP3, ARF1, UGDH, SLC39A14, HSPA4, KLF18, HINT2, DDX6, SDCBP, BCAT1, H2AZ2, NUP93, PSMA4, RPS5, NPM1, CAPNS1, ADK, UBE2V2, RPL12, ABCA13, CNDP2, OGDH, PMPCB, BST2, SRSF6, NUDT21, XRCC6, ADSS2, NUDCD2, GPD2, THRAP3, HMGB1, KPNA4, BANF1, PSMD3, UFM1, ARHGAP17, ITGA6, PSMD13, GRSF1, G3BP2, PSMC6, AKR1C2, ATP5F1A, DHCR7, ZC3HAV1, HSPA4L, PTMA, OXCT1, SPART, VAT1, ANXA5, CXCR4, RACK1, PLEC, RBBP4, ACLY, EIF5, UQCRC1, ETFB, RPL13, CALB1, SREK1, GSR, GDI2, AP1G1, GOLIM4, PFDN2, FBL, TMPO, CAD, PKM, PUF60, RPL9, CHCHD3, IDI1, SEPTIN9, PDCD6, AKR1A1, RAB21, CPSF7, CTNNA1, HSP90AB1, SNRPN, BAG6, TLN1, SKP1, RANGAP1, UBE2L3, VIM, FERMT2, ENAH, RPS3, PPP1CA, RPL27A, CD55, EIF2S1, ARPC4-TTLL3, MYO1B, FTH1, MAT2B, VCL, ERP44, DDX1, CCT2, S100A16, NTMT1, H1-2, EHD2, CMBL, SPTAN1, UBQLN1, GPI, MYL12A, H2AC6, LSM8, PSMG1, CAPRIN1, POFUT1, UAP1, H1-5, SEC23A, BRIX1, RPL35A, ME1, PC, TXNRD1, AGPS, RAP1B, MRPL4, SNX6, ACTN1, PRKCB, PGM1, DR1, COASY, PARP1, TOMM34, RTN3, ESYT1, ELAVL1, TOM1, PSMF1, AK2, PSMB4, MAT2A, TRAP1, DNAJC19, PAK3, RBM28, TSPO, SERTAD2, FBF1, LANCL1, ADRM1, ARL3, NUTF2, S100A13, HSPA9, AIMP1, GLO1, FLNB, AIP, SRP68, RAB18, SNRPA1, CROCC, G3BP1, ALDH3A2, RBX1, PFDN5, DNAJC9, RBM3, KPNB1, EXOSC4, HSPA8, CD9, DHCR24, SH3BGRL3, BCCIP, PSMC2, UBAP2, STON2, SLC25A3, SORD, TRDN, RPS15A, SLC25A11, SF3B3, SMC3, DNAJB1, P3H1, P4HB, H4C16, TOMM6, GNS, VASP, SKIC8, FKBP4, SMC1B, SCP2, UQCRFS1, SQSTM1, C3, NEDD8, B2M, G6PD, GNAI2, CCAR1, LARS1, EHD4, PPME1, CRIP2, EIF3L, CRIP1, RPL35, IGF2R, PSMA2, TMX1, PRDX4, BZW2, EIF5A, RUVBL1, TRIM25, ERO1A, SRP9, UBE2D2, SEPTIN11, SFN, RPS20, GPC1, CERS2, PSMD14, COPB1, APEH, MIX23, PPP1CB, ABRACL, FUS, OXSR1, TMSB10, POLE3, CDC37, RAD23A, VAPB, FKBP10, PDXK, PLP2, EZR, MYDGF, KPNA6, CTSD, COLGALT1, SERBP1, ATL3, PPIF, GNB2, GCLM, EPPK1, NNT, TARS1, RPS10, FTO, HINT1, AHNAK, TFRC, ILF3, RPL37A, ATP6V1G1, SLC25A13, JOSD1, GANAB, MTDH, SEC31A, XPO5, DYNLL1, STIP1, DDX3X, TCP1, NDUFV2, SRPRA, PAFAH1B2, PSME1, CDO1, TPR, ALPL, MACROH2A1, MARCKS, SAMHD1, TOP1, PAICS, TMA7, RDX, TIAL1, COPS4, EIF3G, ATP1B1, HK1, SRSF1, NIBAN2, RPS21, ELOVL1, SLC7A5, GIGYF2, ATP5PD, IDH3A, RPS27A, GAPDH, MCM5, PABPN1, AARS1, PLS3, SNRPF, CCT5, NOLC1, DOCK1, NPM3, CSDE1, PDIA3, COPS3, ILK, RBBP7, GOLPH3, RBM14-RBM4, CALD1, EIF3D, OTULIN, WDR1, KARS1, BAG3, ITGB1, SH3BGRL, DESI1, CHMP1A, LDLR, ARHGDIA, ACTN4, ANXA1, NDUFS1, ANPEP, ARPC1B, CS, PRKAR2A, MYL1, API5, ATAD3A, PRMT5, MYH9, PMVK, RHOA, IQGAP1, SRRM1, NONO, SNRPD2, TPM4, PRMT1, TPT1, NARS1, SEC22B, SRSF2, ATP5ME, PEA15, ABCF1, TIMM13, SF3A3, RPS14, ATP5PB, CYFIP1, MAP4, GSTK1, NAPA, NKAPD1, BCAP31, NDE1, PABPC1, MYBBP1A, SEC11A, EIF3E, CBR3, SFXN3, SSB, FXR1, HNRNPUL1, AP2M1, ABCE1, CHCHD2, ABCD3, APOB, COPB2, ZYX, WDR77, GTPBP4, H2BC21, RCC1, GNPDA1, STK24, TMEM33, SPCS2, RPS16, RPL31, GGT1, ARL1, PNPT1, RPA3, PHF5A, ALDH18A1, HEBP1, PDCD4, HSP90AA1, SRSF7, MYBPC3, EMC1, HDLBP, RPL10, TPI1, SNRPG, PPP2R2A, BROX, PPM1B, RRM1, CHMP4B, SNRNP200, DRG1, IARS2, TPBG, PDIA6, ETFA, STK25, TMEM258, DDX17, MRRF, TSNAXIP1, RPLP0, CYRIB, NQO1, ECH1, DNM2, CLINT1, PABPC4, BAG2, KATNAL2, DNAJC7, HNRNPC, HNRNPH1, EIF2S2, HNRNPA0, CUL3, EHD1, SLC25A1, VPS29, RPLP2, TRA2B, PSMA5, SRM, PFKM, ACADVL, PSMD6, NRDC, RPS6, RAB2A, CSNK2B, CALML4, PSMB3, DNM1L, DKC1, SERINC1, SSRP1, CBX5, BSG, TPM1, ACO2, CDKN2A, UPF1, PPID, IDH3G, PDE4D, RPL23A, SOD1, FADD, TMEM167A, H3-7, LDHAL6B, MOAP1, MT-CO2, PRPS1, PSPH, SUMF2, LRPPRC, PRDX2, RAB11B, RCC2, RCN2, SERPINB5, H3C14, SUMO1, RANBP1, GSTM3, STRBP, RPL23, GSS, YWHAZ, RPS27, KCTD12, FANCI, MT1E, UROD, PPT1, CBR1, RPS15, MTREX, STT3B, HNRNPH2, MYO5A, PCBP2, HSPA6, YWHAG, ACO1, SND1, VDAC3, TUBA1B, LRRFIP1, RAE1, RPL6, CLTA, YARS1, FH, RPL14, ROCK2, HNRNPA2B1, PSMD2, PPA2, LASP1, NCOA4, UCHL3, ZRANB2, NSUN2, ITGAV, DUT, WDR82, TXNDC17, EIF1AX, HNRNPF, BLVRB, ATP5F1B, ARPC2, UBA1, DTYMK, TPD52L2, GMFB, NCKAP1, EEF1D, RPL4, RPE, RECQL, EIF5B, COX4I1, STMN1, LPCAT1, BOLA2, AHCY, RPL32, FLNA, HDGF, SSR4, NUDC, HNRNPUL2, RPS4X, PSAT1, CCT6A, SNRNP70, AHCYL2, ACTL6A, TARDBP, CAT, SF3B6, NPC2, LRRC59, ACTR1A, ASPM, PPP2CA, SDHA, UBR4, RTRAF, CCN1, HTRA1, UQCRC2, MCM6, AIMP2, STAT1, PIR, COPZ1, GSPT1, U2AF2, ATP2A2, HPCAL1, CNN2, CPSF6, FABP5, ACOT7, FOLR1, SUCLG2, DNAJC8, ATP5F1C, CD44, RAB31, DDX21, LMNA, GOT1, RNH1, RRP9, AIFM1, ARPC5, UBQLN2, COTL1, RPN1, PSME2, MAGOHB, AKR1C3, STMN2, ATP5MG, CUTA, H3C1
Column: ijbsv17p3875s4.xlsx-Sheet_1-Gene_Symbol
Caption: Supplementary table 3  Click here for additional data file

Paper: PMC8495384 (part 1 of 3)
